Paper: PMC10238879
Source: Rummagene, which extracts columns of genes from supplementary tables. Genes are given as human symbols even where the study used another organism, and not in the table's order.

Column: main.pdf-7-Target; main.nxml--Target
Caption: Several studies support the crucial function of miRNA in viral infection (Fig. 2; **Table 2**)  Host factors regulated by miRNA in different RNA virus infectionsTRAF6NLRP3SOCS1JAK2MAPK3SOCS3IκBβRIG-IIL6RJAK1p38IL1βIκBα
Genes (9): IL6R JAK1 JAK2 MAPK3 NLRP3 RIGI SOCS1 SOCS3 TRAF6
